Paper: PMC5640123
Gene lists read by software from the paper's tables and supplementary files (Rummagene). Names were converted to human gene symbols, whatever the organism studied; row order is not kept.

Column: bmjopen-2017-016047.nxml--Participant
Caption: Participant characteristics—GPsGP1GP2GP3GP4GP5GP6GP7GP8
Genes (5): GP2, GTPBP1, GP6, CD36, GP5
